Paper: PMC9934070
Source: Rummagene, which extracts columns of genes from supplementary tables. Genes are given as human symbols even where the study used another organism, and not in the table's order.

Column: pnas.2213837120.sapp.pdf-0-Gene
Caption: Appendix 01 (PDF)  Click here for additional data file
Genes (5): CD80, NOS2, IL6, GAPDH, CD86
